Paper: PMC8480075
Gene lists read by software from the paper's tables and supplementary files (Rummagene). Names were converted to human gene symbols, whatever the organism studied; row order is not kept.

Column: ef0c04219.nxml--coal; ef0c04219.nxml--semicoke
Caption: of the semicokes were calculated from the mercury intrusion curves and are included in **Table 7**  Pore Size Distribution of the Semicokes Obtained at 500 and 800 °CSK500C1C2C3C4C5C6C7C8C9SK800
Genes (7): C5, C6, C2, C3, C9, C4A, C7
